Paper: PMC12862910
Source: Rummagene, which extracts columns of genes from supplementary tables. Genes are given as human symbols even where the study used another organism, and not in the table's order.

Column: 44263_2026_243_MOESM3_ESM.docx-6-Unnamed_0
Genes (8): F3, F9, F2, F10, ATP5PF, F7, F8, F5
